Source: Rummagene, which extracts columns of genes from supplementary tables. Genes are given as human symbols even where the study used another organism, and not in the table's order.

Genes (7): CTCFL, GPR17, GRIN1, MAGEA11, MAGEA2, MAGEA4, TKTL1
Column: pone.0004961.s005.xls-Sheet1-QUMSP
Caption: or first intron [15]. Primer sequences were designed to not have CG dinucleotides (see **Table S3**)  Primer sequences.(0.02 MB XLS)  Click here for additional data file

Paper: PMC2654921
